Paper: PMC8466696
Source: Rummagene, which extracts columns of genes from supplementary tables. Genes are given as human symbols even where the study used another organism, and not in the table's order.

Column: 12864_2021_7977_MOESM1_ESM.xlsx-Supplementary_Table_5A-ii_Number_of_genes_highly_expressed_in_the_PP_cows_per_cluster
Caption: of 229 cow samples from six dairy herds were obtained in early lactation at **1**  Additional file 1: Additional tables supporting the main text of the manuscript. Referred to as Supplementary Tables 1–6. Supplementary Table 1. Milk yield data (kg/d) for the six dairy herds used in the study, organised by herd and parity. Supplementary Table 2. Mapping rate of all blood samples against the Bos taurus reference ARS-UCD1.2 and summary statistics. Supplementary Table 3. Gene ontology enrichment analysis of genes in significantly correlated modules. Supplementary Table 4. David functional cluster analysis of genes in significantly correlated modules. Supplementary Table 5A, 5B. (i) Top six most significant clusters; (ii) Number of genes highly expressed in the PP/MP3 cows per cluster. Supplementary Table 6. RNA concentration measured with Nanodrop, Bioanalyzer, and RIN values
Genes (54): POGK, RBAK, ZFP1, ZFP57, ZFP90, ZKSCAN2, ZKSCAN4, ZKSCAN7, ZNF10, ZNF12, ZNF135, ZNF140, ZNF169, ZNF182, ZNF19, ZNF197, ZNF202, ZNF214, ZNF215, ZNF227, ZNF263, ZNF268, ZNF283, ZNF286A, ZNF300, ZNF311, ZNF331, ZNF34, ZNF345, ZNF350, ZNF354C, ZNF382, ZNF383, ZNF394, ZNF432, ZNF436, ZNF445, ZNF45, ZNF514, ZNF527, ZNF554, ZNF555, ZNF599, ZNF605, ZNF641, ZNF655, ZNF667, ZNF688, ZNF713, ZNF789, ZNF792, ZNF793, ZNF814, ZNF891

Column: 12864_2021_7977_MOESM1_ESM.xlsx-Supplementary_Table_5A-Unnamed_3
Genes (141): BAZ1B, BMI1, CDC42BPG, CHD3, CHN1, DGKE, EBF4, EGR3, ESR1, ESR2, FAAP20, FGD5, FOXP1, GATA3, GPATCH8, HIC2, JADE1, KDM5A, MDM4, MID1, MKRN2, MLLT6, MSS51, NFX1, NR4A2, NR4A3, PHF14, PHF19, PHF20, PHF21B, PIKFYVE, PLAG1, PLAGL1, PLEKHF2, PRDM10, PRKCB, PRKCE, PRKCH, PRKCQ, PRKCZ, RABGEF1, RASGRP1, RBAK, RBM26, RBM4, RBM5, RNF144A, RNF20, RNF207, RORA, RPAP2, RSF1, RUFY2, SHPRH, SOBP, SPRTN, SRSF7, TAF3, TRAF5, TRIM10, TRIM23, TRIM36, TRIM44, TRIM45, TRIM52, TRIM6, TRIM66, USP49, UTRN, YAF2, ZBED5, ZBTB18, ZC3H14, ZCCHC7, ZFAND1, ZFAND5, ZFP1, ZFP57, ZFP90, ZKSCAN2, ZKSCAN4, ZKSCAN7, ZMYM5, ZMYND8, ZNF10, ZNF12, ZNF135, ZNF140, ZNF169, ZNF174, ZNF182, ZNF19, ZNF197, ZNF202, ZNF214, ZNF215, ZNF227, ZNF24, ZNF263, ZNF283, ZNF286A, ZNF300, ZNF311, ZNF331, ZNF34, ZNF345, ZNF350, ZNF354C, ZNF382, ZNF383, ZNF394, ZNF397, ZNF432, ZNF436, ZNF445, ZNF45, ZNF512, ZNF514, ZNF527, ZNF554, ZNF555, ZNF599, ZNF605, ZNF641, ZNF667, ZNF688, ZNF713, ZNF789, ZNF792, ZNF793, ZNF891, ZNHIT3, ZNRF1, ZRANB2, ZRANB3, ZSCAN12, ZSCAN16, ZSCAN2, ZSCAN26, ZSCAN31, ZZZ3

Column: 12864_2021_7977_MOESM1_ESM.xlsx-Supplementary_Table_5A-Unnamed_4
Genes (17): ZKSCAN2, ZKSCAN4, ZKSCAN7, ZNF174, ZNF197, ZNF202, ZNF215, ZNF24, ZNF263, ZNF394, ZNF397, ZNF445, ZSCAN12, ZSCAN16, ZSCAN2, ZSCAN26, ZSCAN31

Column: 12864_2021_7977_MOESM1_ESM.xlsx-Supplementary_Table_5A-Unnamed_5
Genes (61): ABT1, ACIN1, CELF6, CHD1L, CPSF6, CRCP, ENOX1, EXOSC10, FHIT, GDPGP1, GUCY1B1, HNRNPDL, HNRNPH1, IGF2BP3, LARP4B, LARP6, MTHFSD, MYEF2, NT5C3B, PABPN1, PSPC1, RAVER2, RBFOX3, RBM12, RBM12B, RBM15, RBM17, RBM20, RBM23, RBM26, RBM28, RBM33, RBM39, RBM4, RBM41, RBM43, RBM4B, RBM5, RBM6, RBMS2, RBMX, RBMX2, RCAN3, RNPC3, SCAF8, SFPQ, SLTM, SNRNP70, SRSF11, SRSF2, SRSF4, SRSF5, SRSF6, SRSF7, TARDBP, TIA1, TIAL1, TNRC6C, TRNAU1AP, UPF3A, UPF3B

Column: 12864_2021_7977_MOESM1_ESM.xlsx-Supplementary_Table_5A-Unnamed_6
Genes (31): BACH2, BTBD8, HIC2, KBTBD11, KBTBD3, KCNA3, KCNRG, KCTD18, KCTD6, KCTD7, KLHL14, KLHL20, KLHL41, KLHL6, PATZ1, RCBTB1, RCBTB2, TNFAIP1, ZBTB10, ZBTB11, ZBTB14, ZBTB18, ZBTB25, ZBTB26, ZBTB37, ZBTB39, ZBTB4, ZBTB41, ZBTB43, ZBTB46, ZBTB9

Column: 12864_2021_7977_MOESM1_ESM.xlsx-Supplementary_Table_5A-Unnamed_7
Genes (49): ACAN, AMIGO1, AMIGO2, BTLA, CCDC141, CD2, CD200, CD276, CD28, CD3D, CD3E, CD3G, CD4, CD7, CD96, CDON, CNTN2, CRTAM, CTLA4, FCMR, FGFR2, IGSF9B, ILDR2, JAM2, KALRN, KIR2DS1, KIRREL3, KIT, L1CAM, LINGO2, LRIG1, LRRC24, LRRC4, LRRN2, MALT1, MXRA5, NCAM2, NRCAM, PTPRS, SCN3B, SEMA3G, SEMA4C, SLAMF1, SPEG, TEK, TIE1, TMEM81, VSTM2L, ZPBP2

Column: 12864_2021_7977_MOESM1_ESM.xlsx-Supplementary_Table_5B-ii_Number_of_genes_highly_expressed_in_the_MP_3_cows_per_cluster
Genes (458): ABCA10, ABCA3, ABCA5, ABCA6, ABHD1, ABHD6, ACE, ACER3, ACP2, ACSL4, ACSL5, ACSL6, ACVRL1, ADAM9, ADI1, ADIPOR1, ADORA2A, ADRB3, ADTRP, AGPAT3, AIF1, AIFM2, AIG1, ANKLE2, ANPEP, AP2A1, AP2A2, AP2M1, AP2S1, APLP1, APLP2, APMAP, APP, AREG, ARF1, ARFGAP3, ARHGAP10, ARL4A, ARL6IP5, ARSH, ATP10D, ATP11A, ATP6V0A1, ATP6V0B, ATP6V0D1, ATP6V0E1, ATP7A, ATRN, AXL, BACE1, BACE2, BAIAP2, BAX, BCL2L2, BDKRB1, BFSP2, BLOC1S1, BMPR1B, BMPR2, BPI, BRI3, C2CD2, C2CD2L, C3AR1, CACHD1, CADM1, CARD19, CAV1, CCR2, CCR6, CD14, CD151, CD163, CD1E, CD302, CD34, CD36, CD44, CD58, CD63, CD74, CD81, CD86, CD9, CD93, CD99, CDC42EP2, CDH10, CERS2, CHP1, CHPT1, CHST12, CLCN5, CLCN7, CLEC10A, CLEC14A, CLTA, CNNM4, CNPPD1, COG4, COG7, COG8, COMTD1, COQ4, CORO1A, COX7A1, CSF1R, CTNNA1, CXCL16, CYB561, CYB561D2, CYBB, CYP20A1, CYP39A1, CYP4V2, CYTH2, DBNL, DCBLD1, DCBLD2, DCTN2, DCUN1D3, DGAT1, DGAT2L6, DLC1, DNAJB12, DNAJC5, DSE, DSEL, DSTYK, EDA, EFHD1, EFHD2, ELMO2, EMP1, EMP3, ERGIC1, EXT1, F2RL2, FAM171A1, FCGR1A, FCGR3A, FDFT1, FMO5, FOLR3, FURIN, FUT4, FUT7, FXYD5, FXYD6, G6PC3, GAA, GABBR2, GBA1, GBP6, GDAP1, GGCX, GJA1, GJB2, GLG1, GLMP, GNA11, GNAI1, GNGT2, GPR108, GPR132, GPR146, GPR157, GPRC5B, GRB14, GRIA3, GRINA, GRK2, GUCY2C, HACD1, HACD4, HEPH, HFE, HGSNAT, HPCAL1, IER3IP1, IGFLR1, IGSF8, IKBIP, IKBKB, IL10RA, IL11RA, IL17RA, IL17RC, IL2RA, IL6R, ITGAL, ITGAM, ITGAV, ITGB1, ITGB2, ITGB5, ITGB6, ITPRIPL1, JAGN1, JUP, KCNAB2, KCNK9, KDELR1, KDELR2, KLRG1, KXD1, LAMP1, LAMP2, LAMTOR1, LAMTOR2, LAMTOR3, LAPTM4A, LAPTM4B, LDLR, LDLRAD3, LFNG, LHFPL2, LHFPL4, LIFR, LIMS2, LMF2, LPAR5, LPCAT3, LRP1, LRP4, LRP6, LRRC25, LRRC8E, LTB4R, LY9, MAMDC4, MANSC1, MAOA, MBOAT7, MCOLN1, MED28, MFGE8, MFN2, MILR1, MIMS2, MMP14, MOGAT1, MPDU1, MPV17, MPV17L, MPZL1, MR1, MS4A7, MSN, MTCH1, MTM1, MTUS1, NECTIN1, NEU1, NFAM1, NFE2L1, NPC1, NPTN, NRG1, NRN1, NRP1, NRP2, OLR1, ORAI1, OSTM1, OXA1L, P2RX4, P2RX7, P2RY1, P2RY2, P2RY6, P4HB, PARP16, PCDH1, PCDH7, PCDHA13, PECAM1, PEX11A, PEX11G, PEX19, PGAP6, PICK1, PILRA, PIP4P1, PKD2, PLA2R1, PLAAT3, PLXDC2, PLXNA1, PLXNB1, PLXNB2, PLXNC1, PLXND1, PNPLA2, PNPLA6, PODXL, PREB, PRKCA, PRRG4, PSENEN, PTGER1, PTGS2, PTPRG, PTPRK, PTPRO, PTTG1IP, RAB13, RAB1B, RAB5C, RAB7B, RAP1B, RELT, RHBDD3, RNF112, RNF128, RNF130, RNF185, ROM1, ROR2, RYR1, SCN1A, SCN9A, SDC3, SDC4, SDHB, SDHC, SEC11A, SELENBP1, SEMA4F, SEMA4G, SEMA6C, SERAC1, SGMS2, SGPP1, SIRPA, SIRPB1, SLC11A1, SLC13A3, SLC16A5, SLC16A7, SLC18B1, SLC1A5, SLC22A4, SLC25A11, SLC25A20, SLC25A35, SLC25A38, SLC25A43, SLC25A51, SLC26A2, SLC26A6, SLC31A2, SLC35A2, SLC35A4, SLC35E1, SLC35E4, SLC35F6, SLC35G1, SLC37A2, SLC37A4, SLC38A12, SLC39A1, SLC39A11, SLC39A13, SLC39A2, SLC39A8, SLC3A2, SLC43A3, SLC52A2, SLC5A6, SLC67A1, SLC68A1, SLC8B1, SLC9A3, SLCO2B1, SNAP25, SNAP29, SNTA1, SNX10, SNX19, SNX24, SNX33, SNX9, SORT1, SPNS1, SPRN, SPRY1, SPTSSA, SRD5A3, ST6GALNAC4, STAB1, STEAP3, STX18, STXBP6, TAP1, TEX2, TICAM2, TIMM21, TM2D2, TMBIM1, TMC1, TMCO4, TMED1, TMED3, TMED5, TMED9, TMEM101, TMEM106A, TMEM109, TMEM129, TMEM132A, TMEM141, TMEM150B, TMEM169, TMEM181, TMEM182, TMEM187, TMEM255A, TMEM38B, TMEM51, TMEM53, TMEM63A, TMEM63B, TMEM8B, TMT1A, TMTC1, TMTC4, TMX1, TMX4, TNFRSF4, TNFRSF8, TNFSF4, TNFSF8, TP53I13, TPCN1, TPCN2, TSPO, TTYH1, TTYH2, TTYH3, TYRO3, TYROBP, UBXN8, VAC14, VANGL1, VDAC1, VKORC1, VLDLR, VNN1, VTI1B, YIPF3, YKT6, ZDHHC15, ZDHHC16, ZDHHC20, ZDHHC21, ZDHHC9, ZFPL1

Column: 12864_2021_7977_MOESM1_ESM.xlsx-Supplementary_Table_5B-Unnamed_3
Genes (419): A2M, ABCA10, ACE, ACHE, ACP2, ACP4, ACRBP, ACVR1, ACVR1B, ACVR2A, ACVR2B, ACVRL1, ADAM15, ADAM17, ADAMTS2, ADCK1, ADGRL3, ADM, ADPGK, ANGPT4, ANGPTL2, ANGPTL6, APLP1, APP, AREG, ARSA, ARSB, ARSK, ART3, ASAH1, ASIP, ATP6AP1, AXL, B3GNT3, B9D1, BACE1, BACE2, BAMBI, BPI, BRINP1, C1QA, C1QB, C1R, C3, CADM1, CALCRL, CCL3, CD14, CD163, CD164L2, CD1E, CD244, CD300A, CD300LG, CD302, CD34, CD44, CD59, CD5L, CD86, CD93, CD99, CDH10, CFB, CFD, CFI, CFP, CHI3L1, CHRNB1, CHRNE, CLEC14A, CLEC3B, CNPY3, CNPY4, COASY, COL26A1, COL5A3, COL6A1, COL7A1, COLGALT1, CPE, CPM, CREG1, CREG2, CRELD1, CRISP3, CRTAP, CSF1R, CST3, CTSA, CTSB, CTSC, CTSD, CTSF, CTSH, CTSS, CTSZ, CUTA, CXADR, CXCL16, CXCL2, CYP2S1, DMKN, DNAJC25, DNASE1L1, DNASE1L3, DPP7, DSE, DSEL, EBI3, ECM1, EDEM2, EDIL3, EFEMP1, EFNB1, EIF2AK3, ELFN2, EMILIN1, EMILIN2, ENG, ENPP2, ERAP1, ESAM, F2RL2, F5, F8, FAM171A1, FAT1, FAT3, FCER1A, FCER1G, FCGR1A, FCGR3A, FCGRT, FCN1, FKBP7, FKBP9, FLT3, FMOD, FN1, FOLR2, FOLR3, FSTL1, FUCA1, FURIN, FXYD5, FXYD6, FZD4, FZD7, GAA, GALNS, GALNT2, GAS1, GBA1, GDF1, GDF9, GGH, GLB1, GLB1L, GLG1, GLMP, GM2A, GNAS, GNPTG, GPC1, GPR108, GPRC5B, GRN, GSN, GUCY2C, GZMA, HEPH, HEXB, HFE, HGF, HP, HSCB, HTRA1, HYAL1, IDS, IFI30, IFNGR1, IGF1, IGFBP7, IGFLR1, IGSF8, IL10, IL10RA, IL11RA, IL12B, IL17RA, IL17RC, IL18BP, IL27, IL2RA, IL4R, IL6R, INSL6, INSR, ITGAL, ITGAM, ITGAV, ITGB1, ITGB2, ITGB5, ITGB6, JAG1, JAM3, KDSR, LAMA5, LAMC1, LAMP1, LAMP2, LAT2, LCN2, LDLR, LDLRAD3, LGALS3BP, LGMN, LGR6, LINGO1, LINGO4, LIPA, LPL, LRFN1, LRFN3, LRFN4, LRG1, LRP1, LRP12, LRP4, LRPAP1, LRRC25, LTBR, LTF, LY86, LY9, LYNX1, LYPD3, LYZ, M6PR, MAMDC4, MAN2B1, MANBA, MANSC1, MCFD2, MESD, METRNL, MFGE8, MILR1, MIMS2, MLEC, MMP14, MMP19, MMP8, MPZL1, MR1, MRC1, MSMB, NAAA, NAGA, NAGLU, NAGPA, NAPSA, NCSTN, NECTIN2, NELL2, NEU1, NOTCH3, NPC1, NPC2, NPTN, NRN1, NRP1, NRP2, NRROS, NRXN2, NTN1, OAF, OLFM1, OS9, OSTM1, P4HA1, P4HA2, P4HB, PAM, PAMR1, PCDH17, PCDH19, PCDH7, PCDHA13, PCOLCE, PCYOX1, PDIA3, PDIA5, PECAM1, PGAP6, PGLYRP1, PILRA, PLA2G12A, PLA2G7, PLA2R1, PLAGL2, PLBD1, PLEKHH3, PLOD1, PLOD3, PLTP, PLXDC2, PLXNA1, PLXNB1, PLXNB2, PLXNC1, PMEL, PPT1, PPT2, PRRG4, PRSS57, PSAP, PTGFRN, PTGS2, PTPRK, PTTG1IP, PYY, QKI, QSOX2, RAMP2, RARRES1, RCN1, RECK, RELT, RET, RETN, RETSAT, RNASE13, RNASE4, RNASE6, RNF128, RNF130, RNF43, ROR2, RSPO1, RSPRY1, SCARB2, SCARF1, SCPEP1, SCRG1, SDC4, SDF2, SDF4, SEMA3C, SEMA4F, SEMA4G, SEMA6C, SGSH, SH3GL3, SHISA5, SHISAL1, SIAE, SIGLEC1, SIRPA, SIRPB1, SLC1A5, SLC27A1, SLC35F6, SLC39A8, SLC52A2, SLC8B1, SLC9A3, SORT1, SPRN, STAB1, STS, SUMF1, TBL2, TCN2, TGFBI, THBS1, TIMP2, TLR2, TLR5, TM2D2, TM9SF1, TM9SF4, TMED1, TMED3, TMED5, TMED9, TMEM109, TMEM132A, TMEM182, TMEM219, TMEM256, TMEM259, TMX1, TMX4, TNFRSF12A, TNFRSF19, TNFRSF1A, TNFRSF1B, TNFRSF4, TNFRSF6B, TNR, TP53I13, TPP1, TREM2, TXNDC12, TXNDC16, TYRO3, TYROBP, UNC5B, VASN, VCAN, VLDLR, VNN1, VSIG2, VSIG4, VWCE, XPNPEP2

Column: 12864_2021_7977_MOESM1_ESM.xlsx-Supplementary_Table_5B-Unnamed_4
Genes (250): ABHD1, ABHD6, ACP2, ACVR1, ACVR2A, ACVR2B, ADGRL3, ADRB2, ADRB3, ANPEP, APMAP, APP, AQP1, ARL6IP5, ASPH, ATG9A, ATP1A1, ATP1B3, ATP6AP1, ATP6V0A1, ATP6V0B, ATP6V0E1, BACE1, BAX, BNIP3L, BPNT2, BRI3, CALCRL, CAV1, CD151, CD163, CD36, CD44, CD63, CD81, CD9, CERS2, CHPT1, CHRNB1, CHRNE, CISD2, CLCN7, CLDN12, CLEC1A, CLEC7A, CNPPD1, COL17A1, COX7A1, CREB3, CRELD1, CX3CR1, CXADR, CXCL16, CYB561, CYB561D2, CYB5A, CYB5R1, CYBB, CYP20A1, DGAT1, DGAT2L6, DHRS7B, DNAJB12, DNAJC14, DPM3, DSE, ECE1, EDA, EMC3, EMP3, ERLIN2, EXT1, F2RL2, FADS6, FAM234A, FAR2, FCER1G, FCGR3A, FDFT1, FURIN, FUT4, FXYD6, G6PC3, GALNT1, GGCX, GGTA1, GJA1, GJB2, GLMP, GPAM, GPBAR1, GPR108, GPR68, GRINA, HACD4, IER3IP1, IGF1R, IKBIP, IL2RA, INSIG1, ITGAL, ITGAV, ITGB1, ITGB2, ITGB5, ITGB6, ITM2B, JAGN1, KDELR1, KDELR2, KDSR, LAMP1, LAPTM4A, LAPTM4B, LAPTM5, LDLR, LFNG, LHFPL4, LMF2, LPAR5, LPCAT3, LRRC25, LTB4R, M6PR, MAOA, MBOAT7, MCRIP2, MFSD1, MGST2, MGST3, MICU1, MMP14, MOGAT1, MPV17, MPV17L, MPV17L2, MPZL1, MSR1, NAGPA, NDUFB1, NRROS, OLR1, OXA1L, P2RX4, P2RY1, PAM, PECAM1, PEX11A, PIGL, PKD2, PLA2R1, PLP2, PMEL, PNPLA2, POFUT3, PPM1L, PSEN1, PSEN2, PSENEN, PXMP2, QPCTL, RABAC1, RNASEK, RNF128, ROM1, RTN3, SAYSD1, SCAMP5, SCARB1, SDHC, SEC11A, SERAC1, SHISA5, SIRPA, SLC11A1, SLC16A13, SLC1A5, SLC25A11, SLC25A35, SLC25A38, SLC26A2, SLC27A1, SLC35A2, SLC35A4, SLC37A2, SLC38A7, SLC39A1, SLC39A11, SLC39A13, SLC43A3, SLC46A1, SLC61A1, SLC68A1, SLC6A6, SLC6A8, SLC75A1, SPNS1, SPTSSA, STX5, STX8, SYNGR2, TBXAS1, TECR, TIMM21, TLR2, TM2D2, TM9SF1, TM9SF4, TMED1, TMED5, TMED9, TMEM101, TMEM106A, TMEM129, TMEM141, TMEM150B, TMEM169, TMEM182, TMEM184B, TMEM184C, TMEM187, TMEM205, TMEM218, TMEM219, TMEM223, TMEM248, TMEM254, TMEM256, TMEM268, TMEM38B, TMEM53, TMEM8B, TMX1, TNFRSF1A, TSPAN11, TSPAN31, TSPAN33, TSPO, TTYH1, TYROBP, VAPB, VDAC1, VKORC1, VTI1B, ZDHHC16, ZDHHC20, ZDHHC21, ZDHHC4, ZDHHC9, ZFPL1

Column: 12864_2021_7977_MOESM1_ESM.xlsx-Supplementary_Table_5B-Unnamed_5
Genes (27): ACSS2, ADPGK, ALDH1B1, ALDH2, ALDH3A2, ALDH3B1, ALDH7A1, ALDH9A1, ALDOA, ALDOC, ENO1, ENO3, G6PC3, GALM, GAPDH, HK1, HK2, LDHA, PCK2, PFKM, PGAM1, PGK1, PGM1, PGM2, PKLR, PKM, TPI1

Column: 12864_2021_7977_MOESM1_ESM.xlsx-Supplementary_Table_5B-Unnamed_6
Genes (24): ASGR2, ATRN, CD209, CD302, CD44, CD93, CLEC10A, CLEC14A, CLEC1A, CLEC3B, CLEC4A, CLEC4D, CLEC4E, CLEC5A, CLEC6A, CLEC7A, KLRG1, MRC1, MRC2, OLR1, PLA2R1, STAB1, SUMF1, VCAN

Column: 12864_2021_7977_MOESM1_ESM.xlsx-Supplementary_Table_5B-Unnamed_7
Genes (37): ANXA1, C1QA, C1QB, C3, CD14, CD300LG, CFB, CFD, CLEC6A, CLEC7A, CNPY3, DBNL, FADD, FCN1, HP, IFI30, IL2RA, IRAK1, IRF3, IRF5, JAGN1, LGALS9, LTF, MR1, NLRC4, NOD2, NRROS, OLR1, PGLYRP1, PYCARD, S100A12, S100A8, S100A9, TICAM2, TIPE2, TLR2, TLR5

Column: 12864_2021_Article_7977.nxml--Gene_Symbol
Caption: organisms (mainly mice and C. elegans [18]). Almost one quarter of these candidate genes (**3**)  List of genes overlapping candidate age-related genes found in humans and with differential expression between PP (highly expressed) and MP > 3 (highly expressed) cowsPPCD27FOXO1IL7RCAMK4CD28WRNMRPS27MRPS9MRPS31MP > 3ANXA5LYZCTSZADARB1GRN
Genes (17): BLK, CD163L1, CNTNAP1, CSPG4, DBN1, IGF2BP3, LAMA4, MYBL1, NELL2, PLCL1, PTPRK, SCRN1, SOX13, SOX4, TCAF1, WNT5A, ZNF462

Column: 12864_2021_Article_7977.nxml--Unnamed_0
Genes (14): ADARB1, ANXA5, CAMK4, CD27, CD28, CTSZ, FOXO1, GRN, IL7R, LYZ, MRPS27, MRPS31, MRPS9, WRN
